Paper: PMC8271160
Gene lists read by software from the paper's tables and supplementary files (Rummagene). Names were converted to human gene symbols, whatever the organism studied; row order is not kept.

Column: mmc2.xlsx-Sheet1-Unnamed_1
Caption: STAR Methods section. We selected 171 genes involved in DNA repair within A. thaliana (**Table S1**)  Table S1. The list of DNA repair genes used for the analyses, related to figures 1, 2 and STAR MethodsThe accession number in Arabidopsis thaliana and ID of gene family in the Dicots PLAZA 4.0 and Gymno PLAZA 1.0 were shown. Each gene was categorized into 11 functional groups
Genes (86): UBE2V2 RPA2 XRCC1 GTF2H1 MLH3 DET1 LIG1 XRCC6 SMC1A DDB2 RFC4 SMC3 XAB2 COP1 ARHGAP29 EME1 RAD23A PARP1 HMGB1 MUS81 PNKP SMC6 MAD2L2 SSB MSH5 SMC5 RAD23B RAD17 SMC4 RFC1 RAD9A XRCC2 RPA3 GTF2H4 CCNH POLD2 RPA1 CHEK2 GTF2H5 WRN RAD51B POLH PRKDC RFC5 TOP3A NR4A2 APEX1 FEN1 XRCC4 TMED7 MRE11 RAD50 APTX PARP3 RAD51C OGG1 MTSS1 SSRP1 TDP1 RAD1 UNG REV1 MNAT1 PMS1 APEX2 RAD51D POLL POLD3 POLD4 DDB1 GTF2H2 RBX1 RFC2 HUS1 RFC3 MLH1 MMS19 MBD4 LIG4 BRCA2 XPC GTF2H3 PARP2 POLE XRCC5 MND1

Column: mmc4.xlsx-Sheet1-Supplementary_Table_S3_The_results_of_PGLS_regressions_in_121_gene_families
Caption: The phylogenetic signals in the copy number ratio varied depending on the gene family (**Table S3**)  Table S3. The results of PGLS regressions in 121 gene families, related to figure 2
Genes (78): RAD51B MLH3 FEN1 UNG RPA3 MNAT1 APEX2 SPO11 XRCC1 XRCC5 XPC RAD51D MMS19 MAD2L2 COP1 SMC5 POLD4 XAB2 GTF2H1 REV1 MLH1 PRKDC MBD4 PMS1 UBE2V2 MUS81 TOP3A MSH5 TDP1 POLH LIG4 DDB2 NR4A2 RPA1 POLL DET1 POLE CCNH GTF2H4 APEX1 XRCC4 APTX MRE11 XRCC2 GTF2H2 RPA2 GTF2H3 SSB PNKP RFC5 RAD1 LIG1 HMGB1 HUS1 RAD50 PARG RFC1 XRCC6 GTF2H5 POLD2 MND1 RBX1 RFC2 SMC3 WRN DDB1 SMC1A OGG1 TMED7 RAD17 POLD3 SSRP1 RAD9A SMC4 BRCA2 EME1 RAD51C CHEK2

Column: mmc4.xlsx-Sheet1-Unnamed_3
Caption: The phylogenetic signals in the copy number ratio varied depending on the gene family (**Table S3**)  Table S3. The results of PGLS regressions in 121 gene families, related to figure 2
Genes (75): SMC4 APEX1 POLD2 CCNH TOP3A RPA2 POLH SMC3 OGG1 SMC1A MUS81 POLE TDP1 RAD51C SSRP1 RAD1 MSH5 RAD51B RAD51D EME1 DDB1 MLH3 GTF2H3 APEX2 DDB2 MND1 CHEK2 UNG GTF2H4 RPA1 PNKP MBD4 HMGB1 MAD2L2 GTF2H5 XPC BRCA2 LIG4 NR4A2 MRE11 PRKDC RFC5 RAD50 RPA3 XRCC2 COP1 MLH1 REV1 RBX1 XRCC5 PMS1 SSB RFC1 WRN POLD4 HUS1 POLD3 FEN1 UBE2V2 XAB2 APTX MNAT1 SMC5 LIG1 DET1 GTF2H1 RAD9A MMS19 TMED7 GTF2H2 RAD17 XRCC6 XRCC4 POLL XRCC1
